Source: Rummagene, which extracts columns of genes from supplementary tables. Genes are given as human symbols even where the study used another organism, and not in the table's order.

Genes (20): EHHADH, ACACA, CYP2C9, ACAA2, SCP2, FASN, ACAA1, CYP2B6, ACOX3, HADHB, CYP2E1, ACOX1, SREBF1, PPARA, CYP3A4, PTGS1, PTGS2, HPGDS, ACADS, ACSL1
Column: RPS-20-356.nxml-Table_1-Gene_ID

Paper: PMC12271847
